Paper: PMC2665286
Gene lists read by software from the paper's tables and supplementary files (Rummagene). Names were converted to human gene symbols, whatever the organism studied; row order is not kept.

Column: v1.xml-Table_1-X_gene
Genes (26): AMELY, ASMT, ASMTL, CD99, CRLF2, CSF2RA, DDX3Y, DHRSX, EIF1AY, IL3RA, IL9R, KDM5D, NLGN4Y, PCDH11Y, PRKX, SHOX, SLC25A6, SPRY3, SRY, TBL1Y, TGIF2LY, TMSB4Y, USP9Y, UTY, VAMP7, ZFY
